Paper: PMC6389045
Source: Rummagene, which extracts columns of genes from supplementary tables. Genes are given as human symbols even where the study used another organism, and not in the table's order.

Column: 12864_2017_4198_MOESM12_ESM.xls-Table_S8_Intensity_vs_duration-Gene_or_position; 12864_2017_4198_MOESM2_ESM.xls-Supplementary_Table_1_EWAS-Gene_or_region; 12864_2017_4198_MOESM10_ESM.xls-Table_S7_Continued_smoking_all-Gene_or_position
Caption: of smoking was associated with methylation at only 1 (Table 3, see Additional file **12**)  All results for the model incorporating both intensity and duration of smoking. Intensity of smoking is given in average number of cigarettes per day, and duration of smoking is length of smoking habit in years. The EWAS coefficient presented represents the methylation difference between smokers and never smokers at baseline, based on only the baseline information. It is presented to show whether the effect directions of increased intensity or increased duration are consistent with the effect of smoking vs not smoking. “Chromosome” is the chromosome of the CpG site and “Gene or region” is based on the annotation file provided by Illumina (HumanMethylation450 v1.2 Manifest File). (XLS 132 kb)
Genes (289): ADCY9, ADGRG1, ADH1C, ADO, ADRA2A, ADSS1, AHRR, ALDH1A3, ALPP, ANPEP, ANXA4, APBA2, ARID5B, ARMC7, ARMH4, ARRB1, ASB2, ATF6B, ATOH8, ATP11A, ATP8A2, ATP9A, AVPR1B, AXIN1, B3GALNT1, BAIAP2, BCL7A, BRCA2, BSDC1, C10orf105, C1QTNF5, CACNA1D, CACNA2D4, CAPN3, CAPN8, CAPZB, CARD11, CBFB, CBX5, CCDC33, CCDC88C, CCNJL, CD247, CD96, CDK6, CDKN1A, CHADL, CLDND1, CLEC3B, CLNK, CNR2, CNTNAP2, COMMD7, CPAMD8, CPOX, CRTC1, CSF2RB, CSRNP1, CSRP1, CTTN, CUEDC1, CUTA, CUX1, CYP1A1, CYTH4, DCTN2, DDIT4, DGKA, DHRS3, DLGAP4, DMTN, DNAJC17, DOK7, E2F1, ECEL1, EDC3, EEIG1, EFCC1, EGFL7, EIF4G1, EPB41L3, ERGIC1, ETS2, ETV6, EVC, F2RL3, FAM124B, FBLN7, FGD5, FGF18, FGF22, FGF23, FOXP1, FOXP4, FOXRED2, FSIP1, GABRB2, GALNT7, GATA3, GFI1, GGT1, GLIS1, GNA12, GNG11, GNG12, GP1BA, GP5, GPR15, GPR55, GPR68, GPX1, HAP1, HIC1, HIPK2, HIVEP3, HK1, HMHB1, HNRNPA1, HOPX, HOXA6, HOXA7, HPN, HS6ST1, HSD17B14, HTRA2, HTT, IFT172, IL3, IL36R, IMMP2L, INF2, IQGAP2, ITGA2B, ITGAL, ITPK1, JAML, JARID2, JMJD8, KAZALD1, KCNQ1, KDM2B, KIAA0319L, KLF2, KLHDC8B, KMT5A, KRT1, KSR1, LINGO3, LMO7, LNX2, LPAR6, LRP5, LRRC32, MAD1L1, MAG, MAPK7, MAS1L, MCC, MCF2L, ME3, MECOM, MGAT3, MIDEAS, MINK1, MOB3A, MPRIP, MTSS1, MTURN, MYH10, MYH6, MYLK3, MYO1G, MYOF, N4BP2L1, NAV2, NCF4, NDE1, NEK6, NFE2L2, NOS1AP, NOTCH1, PACS2, PAK4, PALLD, PARD3, PCDH9, PDZD2, PGS1, PIK3R5, PIP4K2A, PITPNM1, PLCL2, PLD2, PMEPA1, POLK, PPBP, PPP1R15A, PRDM10, PRKAR1B, PRKCA, PRSS23, PTGDR2, PTGDS, PTK2, RAB11FIP1, RAD52, RAI1, RAPGEF1, RARA, RARG, RASAL3, RASSF5, RBM26, RELL1, REM2, RET, RHOG, RIIAD1, RNF144A, RPS5, RPTOR, RUNX3, SCN2A, SEMA7A, SGIP1, SIK3, SIN3B, SKI, SLC18A2, SLC1A5, SLC20A1, SLC24A3, SLC2A6, SLC43A2, SLC43A3, SLC4A8, SLC5A10, SMAP2, SMIM3, SMTNL2, SNAPC2, SNED1, SORBS1, SOX1, SQSTM1, SRGAP1, SRSF10, ST6GALNAC6, STAT4, STXBP4, SUMF2, SYNJ2, SYT2, TBKBP1, TCEA2, TCEA3, TECPR2, TEX19, TGFBR2, TIE1, TIGIT, TMEM33, TMEM51, TNIP2, TNNT3, TNRC18, TPD52L2, TPM1, TPST1, TRIM69, TRIO, TRPC4AP, TSHR, UBC, UXS1, VARS1, VSX1, WDR83, XYLT1, ZBTB16, ZC3H3, ZFHX3, ZFPM1, ZFYVE21, ZMIZ1, ZMYND8, ZNF362, ZNF385D, ZNF668

Column: 12864_2017_4198_MOESM4_ESM.xls-significant_results_TSQL1_TSQL2-Gene_or_region
Caption: Additional file **4**  Results for the longitudinal time since quitting analysis. The first sheet: Presents the sites statistically significant for TSQL category 1 or TSQL category 2. The columns “Sign. for TSQL category 1” and “Sign. for TSQL category 2” indicate whether the CpG site is significant longitudinally (reference category individuals who have never smoked) for TSQL category 1 (>0–4 years since quitting smoking at the time of the follow-up) and for TSQL category 2 (5–14 years). In addition to the longitudinal coefficients and p-values (representing the rate of change of methylation between baseline and follow-up per year relative to never smokers), cross-sectional coefficients are also given (representing the methylation difference to never smokers at baseline). “Chromosome” is the chromosome of the CpG site and “Gene or region” is based on the annotation file provided by Illumina (HumanMethylation450 v1.2 Manifest File). The remaining sheets: Results for all 590 CpG sites for each TSQL category and for the time coefficient. (XLS 695 kb)
Genes (28): ADO, AHRR, AVPR1B, BAIAP2, CD247, CNTNAP2, CPAMD8, CRTC1, CSRNP1, F2RL3, GFI1, GPR68, HIVEP3, HOXA6, HOXA7, HTRA2, INF2, LINGO3, LRP5, MYO1G, PARD3, SIN3B, SNED1, SYNJ2, TNRC18, ZFYVE21, ZMYND8, ZNF668

Column: 12864_2017_4198_MOESM5_ESM.xls-Sheet1-Unnamed_3
Caption: been identified as associated with conditions or diseases also related to smoking. Additional file **5**  Previously examined associations with disease for CpG sites and genes found significant in the time since quitting analysis. Presented are the references for human diseases/conditions for which i) an association has been found with smoking and ii) an association has been found with a CpG site (or its gene or region) that was found significant in the longitudinal time since quitting analysis in this study. (XLS 59 kb)
Genes (16): AHRR, AVPR1B, CD247, CPAMD8, CRTC1, CSRNP1, F2RL3, GFI1, HIVEP3, HOXA7, HTRA2, LRP5, SIN3B, SNED1, SYNJ2, ZNF668
